Paper: PMC12405351
Gene lists read by software from the paper's tables and supplementary files (Rummagene). Names were converted to human gene symbols, whatever the organism studied; row order is not kept.

Column: 12602_2024_10422_MOESM1_ESM.docx-0-Marker
Genes (11): CCL1, CCL20, CCL22, CXCL10, CXCL9, IL10, IL13, IL17A, IL4, IL6, MIF

Column: 12602_2024_10422_MOESM1_ESM.docx-1-Marker
Genes (14): CBLIF, CCL1, CCL17, CCL20, CCL22, CXCL10, CXCL9, IL10, IL13, IL17A, IL4, IL6, MIF, TNF
